Gene lists read by software from the paper's tables and supplementary files (Rummagene). Names were converted to human gene symbols, whatever the organism studied; row order is not kept.

Genes (8): ADRB3, DIO2, LPL, PNPLA2, PRDM16, SLC2A4, UCP1, UCP2
Column: pone.0215852.s002.doc-0-mRNA_gene
Caption: Primer sequences for RT-PCR.For each gene, a minimum of 20 bases was chosen for the primer length, which was increased where necessary to ensure specificity.(DOC)  Click here for additional data file

Paper: PMC6519816
